Source: Rummagene, which extracts columns of genes from supplementary tables. Genes are given as human symbols even where the study used another organism, and not in the table's order.

Genes (36): BRD2, BRD4, CEBPB, CTCF, EP300, ESR1, EZH2, FLI1, GATA2, HIF1A, HOXB13, HSF1, JUN, KDM1A, KMT2A, LMNB1, MED1, MYC, MYCN, NR3C1, PGR, RAD21, RELA, REST, RNF2, RUNX1, SMC1A, SPI1, STAG1, STAT1, STAT3, SUPT5H, SUZ12, TP53, TP63, YY1
Column: v1.xml-Table_1-Protein

Genes (7): CTBP1, FOXK2, GATA4, HMGA1, MNT, NR2F1, ZNF24
Column: v1.xml-Table_2-Protein

Genes (1794): AATF, ABI1, ACSS2, ACTR5, ADAR, ADNP, ADNP2, AEBP2, AFDN, AFF1, AFF4, AGO1, AGO2, AHCTF1, AHDC1, AHR, AHRR, AICDA, AIM2, AKAP8, AKNA, ALKBH1, ALKBH3, ALOX5, ALYREF, ANAPC1, APC, APOBEC3B, AR, ARHGAP35, ARID1A, ARID1B, ARID2, ARID3A, ARID3B, ARID4A, ARID4B, ARID5B, ARNT, ARNT2, ARRB1, ASCL1, ASCL2, ASF1A, ASH1L, ASH2L, ASPSCR1, ASXL1, ASXL2, ASXL3, ATAD3A, ATF1, ATF2, ATF3, ATF4, ATF5, ATF6, ATF7, ATF7IP, ATM, ATOH1, ATOH8, ATR, ATRX, ATXN7L3, AUTS2, BACC1, BACH1, BACH2, BAHCC1, BAHD1, BANF1, BANP, BAP1, BARX1, BATF, BATF3, BBX, BCL10, BCL11A, BCL11B, BCL3, BCL6, BCL6B, BCL9, BCLAF1, BCOR, BCORL1, BDP1, BHLHE40, BHLHE41, BICRA, BMAL1, BMAL2, BMI1, BNC2, BOD1L1, BPTF, BRCA1, BRCA2, BRD1, BRD2, BRD3, BRD4, BRD7, BRD8, BRD9, BRDT, BRF1, BRF2, BRPF1, BRPF3, BRWD1, BUB3, CAMTA1, CAMTA2, CARM1, CASP3, CASP8AP2, CASZ1, CAVIN1, CBFA2T2, CBFA2T3, CBFB, CBLL2, CBX1, CBX2, CBX3, CBX4, CBX5, CBX6, CBX7, CBX8, CC2D1A, CCAR2, CCND2, CCNE1, CCNT1, CCNT2, CD74, CDAN1, CDC16, CDC45, CDC5L, CDC73, CDK11A, CDK12, CDK2, CDK6, CDK7, CDK8, CDK9, CDKN1B, CDT1, CDX1, CDX2, CDX4, CDYL, CDYL2, CEBPA, CEBPB, CEBPD, CEBPE, CEBPG, CEBPZ, CERS6, CGGBP1, CHAF1A, CHAMP1, CHAT, CHCHD3, CHD1, CHD2, CHD3, CHD4, CHD6, CHD7, CHD8, CHUK, CIC, CIITA, CIZ1, CLOCK, CNBP, CNOT3, COBLL1, COIL, COPS2, CPSF1, CPSF2, CPSF3, CPSF4, CPSF6, CPSF7, CREB1, CREB3, CREB3L1, CREB3L2, CREB5, CREBBP, CREBL2, CREM, CRTC1, CRTC2, CRX, CRY1, CSDC2, CSDE1, CSE1L, CSNK2A1, CSRNP3, CSTF2, CSTF3, CTBP1, CTBP2, CTCF, CTCFL, CTNNB1, CTR9, CTSG, CUL3, CUL4A, CUL4B, CUX1, CXXC1, CXXC5, DACH1, DAXX, DBP, DCP1A, DCP2, DDIT3, DDX11, DDX17, DDX20, DDX21, DDX39B, DDX5, DDX55, DEAF1, DEK, DICER1, DIDO1, DKC1, DLX4, DLX5, DLX6, DMAP1, DMC1, DMRT2, DMTF1, DNA2, DNAJC2, DNMT1, DNMT3A, DNMT3B, DNMT3L, DONSON, DOT1L, DPF1, DPF2, DPPA3, DR1, DRAP1, DROSHA, DTL, DUX4, DVL1, DYRK1A, DZIP1, E2F1, E2F2, E2F3, E2F4, E2F5, E2F6, E2F7, E2F8, E4F1, EBF1, EBF3, EEA1, EED, EGFR, EGR1, EGR2, EHF, EHMT1, EHMT2, ELANE, ELAVL1, ELF1, ELF2, ELF3, ELF4, ELK1, ELK3, ELK4, ELL, ELL2, ELOA, EMSY, EMX1, EN1, EOMES, EP300, EP400, EPAS1, EPCAM, EPOP, ERBB2, ERCC2, ERCC3, ERCC6, ERCC8, ERF, ERG, ERH, ESR1, ESR2, ESRRA, ESRRB, ESRRG, ETS1, ETS2, ETV1, ETV2, ETV3, ETV4, ETV5, ETV6, EVX1, EWSR1, EZH1, EZH2, F2RL1, FANCD2, FANCM, FBL, FBP1, FBXO44, FERD3L, FEZF1, FGFR1, FIP1L1, FLI1, FMR1, FOS, FOSB, FOSL1, FOSL2, FOXA1, FOXA2, FOXA3, FOXB1, FOXC1, FOXC2, FOXD3, FOXF1, FOXF2, FOXH1, FOXJ2, FOXJ3, FOXK1, FOXK2, FOXL2, FOXM1, FOXN3, FOXO1, FOXO3, FOXO4, FOXP1, FOXP2, FOXP3, FOXP4, FOXQ1, FOXR2, FOXS1, FUBP1, FUBP3, FUS, FXR1, FXR2, G3BP1, GABPA, GABPB1, GABPB2, GATA1, GATA2, GATA3, GATA4, GATA6, GATAD1, GATAD2A, GATAD2B, GCM1, GFI1, GFI1B, GGCT, GLI1, GLI2, GLI4, GLIS1, GLIS2, GLIS3, GLMP, GLYR1, GMEB1, GMEB2, GNL3, GPBP1L1, GPN1, GPS2, GREB1, GRHL1, GRHL2, GRHL3, GRWD1, GTF2A2, GTF2B, GTF2E2, GTF2F1, GTF2F2, GTF2H2, GTF2H2C, GTF2I, GTF3A, GTF3C1, GTF3C2, GTF3C5, GUCY1B1, GZF1, HAND1, HAND2, HAT1, HBP1, HBZ, HCFC1, HDAC1, HDAC2, HDAC3, HDAC4, HDAC6, HDAC8, HDAC9, HDGF, HECTD1, HEMK2, HES1, HES2, HES4, HES5, HES7, HESX1, HEXIM1, HEY1, HEY2, HEYL, HHEX, HIC1, HIC2, HIF1A, HIF3A, HINFP, HIRA, HIVEP1, HIVEP3, HJURP, HK2, HLF, HLTF, HMBOX1, HMG20A, HMG20B, HMGA1, HMGA2, HMGB1, HMGB2, HMGN1, HMGN2, HMGN3, HMGN4, HMGXB3, HMGXB4, HNF1A, HNF1B, HNF4A, HNF4G, HNRNPA2B1, HNRNPC, HNRNPH1, HNRNPK, HNRNPL, HNRNPLL, HNRNPUL1, HOMEZ, HOXA11, HOXA13, HOXA3, HOXA4, HOXA5, HOXA6, HOXA7, HOXA9, HOXB1, HOXB13, HOXB2, HOXB4, HOXB5, HOXB6, HOXB7, HOXB8, HOXC11, HOXC13, HOXC5, HOXC8, HOXC9, HOXD1, HOXD11, HOXD13, HOXD4, HOXD9, HSF1, HSF2, HSF4, HSP90B1, HSPA1A, ICE1, ICE2, ID1, ID2, ID3, ID4, IFI16, IGF1, IKZF1, IKZF2, IKZF3, IKZF4, IKZF5, ILF3, ILK, ING2, ING4, ING5, INO80, INSM2, INSR, INTS10, INTS11, INTS12, INTS13, INTS15, INTS3, INTS5, INTS6, IRF1, IRF2, IRF2BP2, IRF3, IRF4, IRF5, IRF8, IRF9, IRX2, IRX5, ISL1, ISL2, ISX, JADE3, JARID2, JAZF1, JDP2, JMJD1C, JMJD6, JRK, JUN, JUNB, JUND, KANSL1, KANSL3, KAT2A, KAT2B, KAT5, KAT6A, KAT6B, KAT7, KAT8, KCMF1, KDM1A, KDM1B, KDM2A, KDM2B, KDM3A, KDM3B, KDM4A, KDM4B, KDM4C, KDM5A, KDM5B, KDM5C, KDM5D, KDM6A, KDM6B, KHSRP, KLF1, KLF10, KLF11, KLF12, KLF13, KLF14, KLF15, KLF16, KLF17, KLF3, KLF4, KLF5, KLF6, KLF7, KLF8, KLF9, KMT2A, KMT2B, KMT2C, KMT2D, KRABD5, L3MBTL2, L3MBTL3, LARP7, LBX2, LCOR, LCORL, LDB1, LDB2, LEF1, LEO1, LHX2, LHX4, LHX5, LHX6, LIG4, LIN28B, LIN54, LIN9, LMNA, LMNB1, LMO1, LMO2, LMO3, LMTK3, LRIF1, LRRFIP1, LRWD1, LYL1, MAF, MAF1, MAFB, MAFF, MAFG, MAFK, MAML1, MAML3, MAP1LC3B, MAP2K1, MAPK1, MAPK14, MATR3, MAU2, MAX, MAZ, MBD1, MBD2, MBD3, MBD3L2, MBD4, MBD5, MBD6, MBNL3, MCM2, MCM3, MCM5, MCM7, MCRS1, MDM2, MDN1, MEAF6, MECOM, MECP2, MED1, MED12, MED13, MED16, MED21, MED22, MED25, MED26, MED30, MED31, MED4, MED6, MED7, MED8, MED9, MEF2A, MEF2B, MEF2C, MEF2D, MEIS1, MEIS2, MEN1, MEOX2, MEPCE, MESP1, METTL14, METTL3, MGA, MGMT, MIER1, MIER2, MIER3, MIF, MITF, MIXL1, MKI67, MLLT1, MLLT10, MLLT3, MLLT6, MLX, MLXIP, MNT, MNX1, MORC2, MPHOSPH8, MRE11, MRTFA, MRTFB, MSC, MSH6, MSX2, MTA1, MTA2, MTA3, MTF1, MTF2, MTHFD1, MTOR, MXD1, MXD3, MXD4, MXI1, MYB, MYBBP1A, MYBL1, MYBL2, MYC, MYCL, MYCN, MYF5, MYF6, MYH11, MYNN, MYOCD, MYOD1, MYOG, MYRF, MZF1, NAB2, NABP2, NAIF1, NANOG, NAT10, NBN, NCAPG, NCAPG2, NCAPH2, NCBP1, NCOA1, NCOA2, NCOA3, NCOA4, NCOA5, NCOA6, NCOR1, NCOR2, NEDD4, NEIL1, NELFA, NELFB, NELFCD, NELFE, NETO2, NEUROD1, NEUROD2, NFAT5, NFATC1, NFATC2, NFATC3, NFATC4, NFE2, NFE2L1, NFE2L2, NFE2L3, NFIA, NFIB, NFIC, NFIL3, NFIX, NFKB1, NFKB2, NFKBIA, NFKBIZ, NFRKB, NFXL1, NFYA, NFYB, NFYC, NHLH1, NIPBL, NKRF, NKX2-1, NKX2-2, NKX2-3, NKX2-5, NKX2-8, NKX3-1, NKX6-1, NLRP2, NME2, NONO, NOS2, NOTCH1, NOTCH3, NPAS2, NPAT, NPM1, NR0B1, NR0B2, NR1D1, NR1H2, NR1H3, NR1H4, NR1I2, NR2C1, NR2C2, NR2E1, NR2E3, NR2F1, NR2F2, NR2F6, NR3C1, NR3C2, NR4A1, NR4A2, NR4A3, NR5A1, NR5A2, NRF1, NRIP1, NRL, NRP2, NSD2, NSD3, NUCLEOLIN, NUDT21, NUFIP1, NUP153, NUP214, NUP93, NUP98, NUTM1, NXF1, OBI1, OGA, OGT, OLA1, OLIG2, ONECUT1, ONECUT2, ORC1, ORC2, OSR1, OSR2, OTX1, OTX2, OVOL1, OVOL2, OVOL3, PABPC1, PADI2, PAF1, PALB2, PAPOLG, PARK7, PARP1, PATZ1, PAWR, PAX2, PAX5, PAX6, PAX7, PAX8, PAX9, PAXIP1, PBRM1, PBX1, PBX2, PBX3, PBX4, PBXIP1, PCBP1, PCBP2, PCF11, PCGF1, PCGF2, PCGF3, PCGF5, PCGF6, PCNA, PDHA1, PDS5A, PDS5B, PDX1, PGBD5, PGR, PHB1, PHB2, PHC1, PHF10, PHF12, PHF13, PHF19, PHF2, PHF20, PHF20L1, PHF21A, PHF5A, PHF6, PHF8, PHIP, PHOX2B, PHTF2, PIAS1, PIAS4, PITX1, PITX3, PKM, PKNOX1, PLAG1, PLRG1, PLSCR1, PML, POGZ, POLA1, POLH, POLQ, POLR2C, POLR3C, POU2AF1, POU2AF2, POU2F1, POU2F2, POU2F3, POU3F2, POU5F1, POU6F1, PPARA, PPARD, PPARG, PPARGC1A, PPP1R10, PPP2CA, PPP2R1A, PRAME, PRDM1, PRDM10, PRDM11, PRDM12, PRDM14, PRDM15, PRDM2, PRDM4, PRDM6, PREB, PRKCQ, PRKDC, PRMT1, PRMT3, PRMT5, PRMT6, PROSER1, PROX1, PRPF4, PRRX1, PRRX2, PRTN3, PSIP1, PSMB5, PSMD1, PTBP1, PTBP3, PTEN, PTF1A, PTTG1, PURB, PYGO2, QKI, QRICH1, QSER1, RAC1, RAD21, RAD21L1, RAD51, RAG1, RAG2, RARA, RARB, RARG, RB1, RBAK, RBBP4, RBBP5, RBBP7, RBBP8, RBFOX2, RBL1, RBL2, RBM14, RBM15, RBM17, RBM22, RBM25, RBM26, RBM34, RBM39, RBMX, RBPJ, RCOR1, RCOR2, RCOR3, REC8, REL, RELA, RELB, REPIN1, RERE, REST, RFX1, RFX2, RFX3, RFX5, RFX7, RFXANK, RFXAP, RHOXF2B, RING1, RIOK2, RIOX2, RLF, RNASEH1, RNASEH2A, RNF2, RNF20, RORA, RORB, RORC, RPA1, RPA2, RREB1, RTF1, RUNX1, RUNX1T1, RUNX2, RUNX3, RUVBL1, RUVBL2, RXRA, RXRB, RYBP, S100A10, S100A9, SAFB, SAFB2, SAG, SALL1, SALL2, SALL3, SALL4, SAMD1, SAP130, SAP30, SATB1, SATB2, SCMH1, SCML2, SCML4, SCRT1, SCRT2, SERPINE1, SET, SETD1A, SETD2, SETD7, SETDB1, SETX, SF3B1, SFMBT1, SFPQ, SGF29, SHOX2, SIN3A, SIN3B, SIPA1, SIRT1, SIRT3, SIRT6, SIRT7, SIX1, SIX2, SIX4, SIX5, SKI, SKIC8, SKIL, SKP2, SLBP, SLC30A9, SLFN5, SMAD1, SMAD2, SMAD3, SMAD4, SMAD5, SMAD9, SMARCA1, SMARCA2, SMARCA4, SMARCA5, SMARCAL1, SMARCB1, SMARCC1, SMARCC2, SMARCD1, SMARCE1, SMC1A, SMC1B, SMC2, SMC3, SMC4, SMCHD1, SMN1, SMYD3, SNAI1, SNAI2, SNAPC1, SNAPC2, SNAPC4, SNAPC5, SNIP1, SNRNP70, SOD1, SON, SOX1, SOX10, SOX11, SOX13, SOX15, SOX17, SOX18, SOX2, SOX21, SOX3, SOX4, SOX5, SOX6, SOX8, SOX9, SP1, SP110, SP140, SP140L, SP2, SP3, SP4, SP5, SP7, SPDEF, SPEN, SPI1, SPIN1, SRCAP, SREBF1, SREBF2, SRF, SRPK1, SRPK2, SRSF1, SRSF3, SRSF4, SRSF7, SRSF9, SS18, SS18L1, SSRP1, STAG1, STAG2, STAG3, STAT1, STAT2, STAT3, STAT4, STAT5A, STAT5B, STAT6, SUMO1, SUMO2, SUPT16H, SUPT20H, SUPT5H, SUPT6H, SUV39H1, SUZ12, SVIL, SYNCRIP, TAF1, TAF15, TAF1C, TAF2, TAF3, TAF5L, TAF7, TAF9B, TAL1, TARDBP, TASOR, TASOR2, TBL1XR1, TBL1Y, TBP, TBPL1, TBX18, TBX2, TBX21, TBX3, TBX5, TBXT, TCEA2, TCEAL8, TCF12, TCF15, TCF19, TCF21, TCF25, TCF3, TCF4, TCF7, TCF7L1, TCF7L2, TCFL5, TDRD3, TEAD1, TEAD2, TEAD3, TEAD4, TEF, TERF1, TERF2, TERT, TET1, TET2, TET3, TEX10, TFAM, TFAP2A, TFAP2B, TFAP2C, TFAP4, TFCP2, TFCP2L1, TFDP1, TFDP2, TFE3, TFEB, TGIF2, TGIF2LX, THAP1, THAP11, THAP12, THAP4, THAP7, THAP8, THAP9, THOC5, THRA, THRAP3, THRB, TIGD3, TIGD6, TLE3, TLX1, TLX3, TOE1, TOP1, TOP2A, TOP2B, TOX, TOX2, TOX4, TP53, TP53BP1, TP63, TP73, TRAFD1, TRERF1, TRIB3, TRIM22, TRIM24, TRIM25, TRIM28, TRIM33, TRIM37, TRIP13, TRMT112, TRMT13, TRPS1, TRRAP, TSC1, TSC22D2, TSC22D4, TSHZ1, TSHZ2, TTF2, TUBG1, TUT4, TWIST1, U2AF1, U2AF2, UBE2A, UBE2I, UBE3A, UBP1, UBR5, UBTF, UPF1, USF1, USF2, USF3, USP22, USP7, VCP, VDR, VEZF1, VGLL1, VPS72, VRK1, VSX2, WAPL, WAS, WDHD1, WDR33, WDR5, WDR77, WDR82, WIZ, WRN, WRNIP1, WT1, WTAP, WWTR1, XBP1, XPO1, XRCC1, XRCC3, XRCC4, XRCC5, XRCC6, XRN2, YAP1, YBX1, YBX3, YEATS2, YEATS4, YTHDC1, YWHAZ, YY1, YY2, ZBED1, ZBED2, ZBED4, ZBED5, ZBTB1, ZBTB10, ZBTB11, ZBTB12, ZBTB14, ZBTB16, ZBTB17, ZBTB2, ZBTB20, ZBTB21, ZBTB24, ZBTB25, ZBTB26, ZBTB3, ZBTB33, ZBTB34, ZBTB37, ZBTB38, ZBTB39, ZBTB4, ZBTB40, ZBTB42, ZBTB43, ZBTB44, ZBTB46, ZBTB48, ZBTB49, ZBTB5, ZBTB6, ZBTB7A, ZBTB7B, ZBTB8A, ZBTB9, ZC3H10, ZC3H11A, ZC3H4, ZC3H8, ZEB1, ZEB2, ZFC3H1, ZFHX2, ZFHX4, ZFP1, ZFP14, ZFP2, ZFP3, ZFP30, ZFP36, ZFP36L2, ZFP37, ZFP41, ZFP42, ZFP62, ZFP64, ZFP69B, ZFP82, ZFP91, ZFX, ZFY, ZGPAT, ZHX1, ZHX2, ZHX3, ZIC2, ZIC5, ZIK1, ZKSCAN1, ZKSCAN3, ZKSCAN5, ZKSCAN8, ZMAT3, ZMAT4, ZMAT5, ZMIZ1, ZMYM2, ZMYM3, ZMYND11, ZMYND8, ZNF10, ZNF101, ZNF112, ZNF114, ZNF117, ZNF12, ZNF121, ZNF124, ZNF132, ZNF133, ZNF134, ZNF138, ZNF140, ZNF142, ZNF143, ZNF146, ZNF148, ZNF155, ZNF157, ZNF16, ZNF165, ZNF169, ZNF17, ZNF174, ZNF175, ZNF18, ZNF180, ZNF184, ZNF189, ZNF19, ZNF195, ZNF197, ZNF2, ZNF20, ZNF202, ZNF205, ZNF207, ZNF211, ZNF212, ZNF213, ZNF214, ZNF215, ZNF217, ZNF219, ZNF221, ZNF223, ZNF224, ZNF225, ZNF227, ZNF23, ZNF230, ZNF232, ZNF234, ZNF239, ZNF24, ZNF248, ZNF25, ZNF250, ZNF251, ZNF253, ZNF256, ZNF257, ZNF26, ZNF260, ZNF263, ZNF264, ZNF266, ZNF274, ZNF276, ZNF277, ZNF280A, ZNF280B, ZNF280C, ZNF280D, ZNF281, ZNF282, ZNF292, ZNF296, ZNF3, ZNF30, ZNF300, ZNF302, ZNF311, ZNF316, ZNF317, ZNF318, ZNF319, ZNF324, ZNF326, ZNF329, ZNF331, ZNF333, ZNF334, ZNF335, ZNF337, ZNF33A, ZNF33B, ZNF34, ZNF341, ZNF343, ZNF346, ZNF347, ZNF350, ZNF354B, ZNF354C, ZNF362, ZNF366, ZNF367, ZNF37A, ZNF382, ZNF383, ZNF384, ZNF391, ZNF394, ZNF395, ZNF396, ZNF397, ZNF398, ZNF404, ZNF407, ZNF408, ZNF41, ZNF410, ZNF414, ZNF416, ZNF417, ZNF423, ZNF425, ZNF426, ZNF430, ZNF431, ZNF432, ZNF433, ZNF436, ZNF438, ZNF44, ZNF441, ZNF444, ZNF445, ZNF446, ZNF449, ZNF451, ZNF460, ZNF462, ZNF473, ZNF48, ZNF483, ZNF484, ZNF485, ZNF486, ZNF488, ZNF490, ZNF491, ZNF493, ZNF501, ZNF503, ZNF507, ZNF510, ZNF511, ZNF512, ZNF512B, ZNF513, ZNF514, ZNF516, ZNF518A, ZNF518B, ZNF521, ZNF524, ZNF526, ZNF529, ZNF530, ZNF532, ZNF543, ZNF544, ZNF547, ZNF548, ZNF549, ZNF550, ZNF551, ZNF552, ZNF555, ZNF556, ZNF557, ZNF558, ZNF560, ZNF561, ZNF565, ZNF569, ZNF57, ZNF570, ZNF571, ZNF572, ZNF574, ZNF576, ZNF577, ZNF579, ZNF580, ZNF581, ZNF583, ZNF584, ZNF585B, ZNF586, ZNF587, ZNF589, ZNF592, ZNF593, ZNF596, ZNF597, ZNF598, ZNF600, ZNF605, ZNF607, ZNF608, ZNF609, ZNF610, ZNF611, ZNF614, ZNF615, ZNF616, ZNF619, ZNF621, ZNF622, ZNF623, ZNF624, ZNF626, ZNF629, ZNF639, ZNF641, ZNF644, ZNF646, ZNF652, ZNF654, ZNF655, ZNF658, ZNF660, ZNF662, ZNF664, ZNF668, ZNF670, ZNF671, ZNF674, ZNF677, ZNF678, ZNF680, ZNF687, ZNF691, ZNF692, ZNF695, ZNF696, ZNF697, ZNF699, ZNF7, ZNF70, ZNF700, ZNF701, ZNF703, ZNF704, ZNF707, ZNF709, ZNF71, ZNF710, ZNF711, ZNF713, ZNF717, ZNF737, ZNF740, ZNF747, ZNF750, ZNF75A, ZNF76, ZNF761, ZNF764, ZNF766, ZNF768, ZNF77, ZNF770, ZNF772, ZNF773, ZNF775, ZNF776, ZNF777, ZNF778, ZNF780A, ZNF782, ZNF784, ZNF785, ZNF786, ZNF79, ZNF791, ZNF792, ZNF8, ZNF800, ZNF816, ZNF83, ZNF830, ZNF837, ZNF839, ZNF84, ZNF843, ZNF850, ZNF865, ZNF883, ZNF891, ZNF92, ZNHIT1, ZSCAN12, ZSCAN16, ZSCAN18, ZSCAN20, ZSCAN21, ZSCAN22, ZSCAN23, ZSCAN26, ZSCAN29, ZSCAN30, ZSCAN31, ZSCAN32, ZSCAN4, ZSCAN5A, ZSCAN5B, ZSCAN5C, ZSCAN9, ZUP1, ZXDB, ZXDC, ZZZ3
Column: 12864_2026_13217_MOESM2_ESM.xlsx-Results_Raw-Unnamed_2

Genes (1616): AATF, ABI1, ACTR5, ADNP, AEBP2, AFF1, AFF4, AGO1, AGO2, AHCTF1, AHDC1, AHR, AHRR, AICDA, AKAP8, AKNA, ALKBH3, ALOX5, ALYREF, ANAPC1, APC, APOBEC3B, AR, ARHGAP35, ARID1A, ARID1B, ARID2, ARID3A, ARID3B, ARID4A, ARID4B, ARID5B, ARNT, ARNT2, ARRB1, ASCL1, ASCL2, ASF1A, ASH1L, ASH2L, ASPSCR1, ASXL1, ASXL2, ASXL3, ATAD3A, ATF1, ATF2, ATF3, ATF4, ATF5, ATF6, ATF7, ATF7IP, ATM, ATOH1, ATR, ATRX, ATXN7L3, AUTS2, BACC1, BACH1, BACH2, BAHCC1, BAHD1, BANF1, BANP, BAP1, BARX1, BATF, BATF3, BBX, BCL10, BCL11A, BCL11B, BCL3, BCL6, BCL6B, BCL9, BCLAF1, BCOR, BCORL1, BDP1, BHLHE40, BHLHE41, BICRA, BMAL1, BMI1, BNC2, BOD1L1, BPTF, BRCA1, BRCA2, BRD1, BRD2, BRD3, BRD4, BRD7, BRD8, BRD9, BRDT, BRF1, BRF2, BRPF1, BRPF3, BRWD1, BUB3, CAMTA1, CAMTA2, CARM1, CASP8AP2, CASZ1, CAVIN1, CBFA2T2, CBFA2T3, CBFB, CBLL2, CBX1, CBX2, CBX3, CBX5, CBX6, CBX7, CBX8, CC2D1A, CCAR2, CCND2, CCNE1, CCNT1, CCNT2, CD74, CDAN1, CDC16, CDC45, CDC5L, CDC73, CDK11A, CDK12, CDK2, CDK6, CDK7, CDK8, CDK9, CDKN1B, CDT1, CDX2, CDX4, CDYL, CDYL2, CEBPA, CEBPB, CEBPD, CEBPE, CEBPG, CEBPZ, CERS6, CGGBP1, CHAF1A, CHAMP1, CHAT, CHCHD3, CHD1, CHD2, CHD3, CHD4, CHD6, CHD7, CHD8, CHUK, CIITA, CIZ1, CLOCK, CNOT3, COBLL1, COIL, COPS2, CPSF1, CPSF2, CPSF3, CPSF4, CPSF6, CREB1, CREB3, CREB3L1, CREB3L2, CREB5, CREBBP, CREBL2, CREM, CRTC1, CRTC2, CRX, CRY1, CSDC2, CSDE1, CSE1L, CSNK2A1, CSRNP3, CSTF2, CSTF3, CTBP1, CTBP2, CTCF, CTCFL, CTNNB1, CTR9, CTSG, CUL3, CUL4A, CUL4B, CUX1, CXXC1, CXXC5, DACH1, DAXX, DBP, DCP1A, DCP2, DDIT3, DDX11, DDX17, DDX20, DDX21, DDX5, DDX55, DEAF1, DEK, DIDO1, DKC1, DLX5, DLX6, DMAP1, DMC1, DMRT2, DMTF1, DNA2, DNMT1, DNMT3A, DNMT3B, DNMT3L, DONSON, DOT1L, DPF1, DPF2, DPPA3, DR1, DRAP1, DTL, DUX4, DVL1, DYRK1A, DZIP1, E2F1, E2F2, E2F3, E2F4, E2F5, E2F6, E2F7, E2F8, E4F1, EBF1, EBF3, EEA1, EED, EGFR, EGR1, EGR2, EHF, EHMT1, EHMT2, ELF1, ELF2, ELF3, ELF4, ELK1, ELK3, ELK4, ELL, ELL2, EMSY, EN1, EOMES, EP300, EP400, EPAS1, EPCAM, EPOP, ERBB2, ERCC2, ERCC3, ERCC6, ERCC8, ERF, ERG, ESR1, ESR2, ESRRA, ESRRB, ESRRG, ETS1, ETS2, ETV1, ETV2, ETV3, ETV4, ETV5, ETV6, EWSR1, EZH1, EZH2, FANCD2, FANCM, FBL, FBXO44, FEZF1, FGFR1, FIP1L1, FLI1, FMR1, FOS, FOSB, FOSL1, FOSL2, FOXA1, FOXA2, FOXA3, FOXB1, FOXC1, FOXC2, FOXF1, FOXF2, FOXH1, FOXJ2, FOXJ3, FOXK1, FOXK2, FOXL2, FOXM1, FOXN3, FOXO1, FOXO3, FOXO4, FOXP1, FOXP2, FOXP3, FOXP4, FOXR2, FOXS1, FUBP1, FUBP3, FUS, FXR1, FXR2, G3BP1, GABPA, GABPB1, GABPB2, GATA1, GATA2, GATA3, GATA4, GATA6, GATAD1, GATAD2A, GATAD2B, GFI1, GFI1B, GGCT, GLI1, GLI2, GLI4, GLIS1, GLIS2, GLMP, GLYR1, GMEB1, GMEB2, GNL3, GPBP1L1, GPN1, GPS2, GREB1, GRHL1, GRHL2, GRHL3, GRWD1, GTF2A2, GTF2B, GTF2E2, GTF2F1, GTF2F2, GTF2H2, GTF2H2C, GTF2I, GTF3A, GTF3C1, GTF3C2, GTF3C5, GUCY1B1, GZF1, HAND1, HAND2, HBP1, HBZ, HCFC1, HDAC1, HDAC2, HDAC3, HDAC4, HDAC6, HDAC8, HDAC9, HDGF, HECTD1, HEMK2, HES1, HES2, HES4, HEXIM1, HEY1, HEYL, HHEX, HIC1, HIC2, HIF1A, HIF3A, HINFP, HIRA, HIVEP1, HJURP, HK2, HLF, HLTF, HMBOX1, HMG20A, HMG20B, HMGA1, HMGA2, HMGB1, HMGB2, HMGN1, HMGN2, HMGN3, HMGN4, HMGXB3, HMGXB4, HNF1A, HNF1B, HNF4A, HNF4G, HNRNPA2B1, HNRNPC, HNRNPH1, HNRNPK, HNRNPL, HNRNPLL, HNRNPUL1, HOMEZ, HOXA13, HOXA3, HOXA4, HOXA5, HOXA6, HOXA7, HOXA9, HOXB13, HOXB4, HOXB5, HOXB6, HOXB7, HOXB8, HOXC11, HOXC13, HOXC5, HOXC8, HOXC9, HOXD1, HSF1, HSF2, HSF4, HSP90B1, ICE1, ICE2, ID1, ID3, IGF1, IKZF1, IKZF2, IKZF3, IKZF4, IKZF5, ILF3, ILK, ING2, ING4, ING5, INO80, INSM2, INSR, INTS10, INTS11, INTS12, INTS13, INTS15, INTS3, INTS5, INTS6, IRF1, IRF2, IRF2BP2, IRF3, IRF4, IRF5, IRF8, IRF9, ISL1, ISL2, ISX, JADE3, JARID2, JAZF1, JDP2, JMJD1C, JMJD6, JRK, JUN, JUNB, JUND, KANSL3, KAT2A, KAT2B, KAT5, KAT6A, KAT6B, KAT7, KAT8, KCMF1, KDM1A, KDM1B, KDM2A, KDM2B, KDM3A, KDM3B, KDM4A, KDM4B, KDM4C, KDM5A, KDM5B, KDM5C, KDM5D, KDM6A, KDM6B, KLF1, KLF10, KLF11, KLF12, KLF13, KLF14, KLF15, KLF16, KLF17, KLF3, KLF4, KLF5, KLF6, KLF7, KLF8, KLF9, KMT2A, KMT2B, KMT2C, KMT2D, KRABD5, L3MBTL2, L3MBTL3, LARP7, LBX2, LCOR, LCORL, LDB1, LDB2, LEF1, LEO1, LHX2, LHX4, LHX5, LHX6, LIN28B, LIN54, LIN9, LMNA, LMNB1, LMO1, LMO2, LMO3, LMTK3, LRIF1, LRRFIP1, LRWD1, LYL1, MAF, MAF1, MAFB, MAFF, MAFG, MAFK, MAML1, MAML3, MAP1LC3B, MAP2K1, MAPK1, MATR3, MAU2, MAX, MAZ, MBD1, MBD2, MBD3, MBD3L2, MBD4, MBD5, MBD6, MCM2, MCM3, MCM7, MCRS1, MDM2, MDN1, MEAF6, MECOM, MECP2, MED1, MED12, MED13, MED16, MED21, MED22, MED25, MED26, MED30, MED31, MED4, MED6, MED7, MED8, MED9, MEF2A, MEF2B, MEF2C, MEF2D, MEIS1, MEIS2, MEN1, MEOX2, MEPCE, MESP1, METTL14, METTL3, MGA, MGMT, MIER1, MIER2, MIER3, MIF, MITF, MIXL1, MKI67, MLLT1, MLLT10, MLLT3, MLLT6, MLX, MLXIP, MNT, MNX1, MORC2, MPHOSPH8, MRE11, MRTFA, MRTFB, MSH6, MSX2, MTA1, MTA2, MTA3, MTF1, MTF2, MTHFD1, MTOR, MXD1, MXD3, MXD4, MXI1, MYB, MYBBP1A, MYBL1, MYBL2, MYC, MYCL, MYCN, MYF5, MYF6, MYH11, MYNN, MYOCD, MYOD1, MYOG, MYRF, MZF1, NAB2, NABP2, NAIF1, NANOG, NBN, NCAPG, NCAPG2, NCAPH2, NCBP1, NCOA1, NCOA2, NCOA3, NCOA4, NCOA5, NCOR1, NCOR2, NEDD4, NEIL1, NELFA, NELFB, NELFCD, NELFE, NETO2, NEUROD1, NFAT5, NFATC1, NFATC2, NFATC3, NFE2, NFE2L1, NFE2L2, NFIA, NFIB, NFIC, NFIL3, NFIX, NFKB1, NFKB2, NFKBIA, NFKBIZ, NFRKB, NFXL1, NFYA, NFYB, NFYC, NIPBL, NKRF, NLRP2, NME2, NONO, NOS2, NOTCH1, NOTCH3, NPAS2, NPAT, NPM1, NR0B2, NR1D1, NR1H2, NR1H3, NR2C1, NR2C2, NR2E3, NR2F1, NR2F2, NR2F6, NR3C1, NR4A1, NR4A3, NR5A1, NR5A2, NRF1, NRIP1, NRL, NRP2, NSD2, NSD3, NUP153, NUP93, NUP98, NUTM1, OBI1, OGA, OGT, OLIG2, ONECUT1, ONECUT2, ORC1, ORC2, OSR2, OTX1, OTX2, OVOL2, OVOL3, PABPC1, PADI2, PAF1, PALB2, PAPOLG, PARP1, PATZ1, PAWR, PAX2, PAX5, PAX6, PAX7, PAX8, PAX9, PAXIP1, PBRM1, PBX1, PBX2, PBX3, PBXIP1, PCBP1, PCBP2, PCF11, PCGF1, PCGF2, PCGF3, PCGF5, PCGF6, PDS5A, PDS5B, PDX1, PGR, PHB1, PHB2, PHC1, PHF19, PHF2, PHF20, PHF20L1, PHF21A, PHF5A, PHF6, PHF8, PHIP, PHOX2B, PHTF2, PIAS1, PIAS4, PITX1, PITX3, PKM, PLAG1, PLRG1, PLSCR1, PML, POGZ, POLA1, POLH, POLQ, POLR2C, POLR3C, POU2AF1, POU2AF2, POU2F1, POU2F2, POU2F3, POU3F2, POU5F1, POU6F1, PPARA, PPARG, PPARGC1A, PPP1R10, PPP2CA, PPP2R1A, PRAME, PRDM1, PRDM10, PRDM11, PRDM12, PRDM14, PRDM15, PRDM2, PRDM4, PRDM6, PREB, PRKCQ, PRKDC, PRMT1, PRMT3, PRMT5, PRMT6, PROSER1, PROX1, PRPF4, PRRX1, PSIP1, PSMB5, PSMD1, PTBP1, PTEN, PTF1A, PTTG1, PURB, PYGO2, QKI, QRICH1, QSER1, RAC1, RAD21, RAD21L1, RAD51, RAG1, RAG2, RARA, RARB, RARG, RB1, RBAK, RBBP4, RBBP5, RBBP7, RBFOX2, RBL1, RBL2, RBM14, RBM15, RBM17, RBM22, RBM25, RBM26, RBM39, RBMX, RBPJ, RCOR1, RCOR2, RCOR3, REC8, REL, RELA, RELB, REPIN1, RERE, REST, RFX1, RFX2, RFX3, RFX5, RFX7, RFXANK, RFXAP, RHOXF2B, RING1, RIOK2, RIOX2, RLF, RNASEH1, RNASEH2A, RNF2, RORA, RORB, RORC, RPA1, RPA2, RREB1, RTF1, RUNX1, RUNX1T1, RUNX2, RUNX3, RUVBL1, RUVBL2, RXRA, RXRB, RYBP, SAFB, SAFB2, SAG, SALL2, SALL3, SALL4, SAMD1, SAP130, SAP30, SATB1, SATB2, SCMH1, SCML2, SCML4, SCRT1, SCRT2, SERPINE1, SET, SETD1A, SETD2, SETD7, SETDB1, SETX, SF3B1, SFMBT1, SFPQ, SGF29, SHOX2, SIN3A, SIN3B, SIRT1, SIRT3, SIRT6, SIX1, SIX2, SIX4, SIX5, SKI, SKIC8, SKIL, SKP2, SLBP, SLC30A9, SMAD1, SMAD2, SMAD3, SMAD4, SMAD5, SMAD9, SMARCA1, SMARCA2, SMARCA4, SMARCA5, SMARCAL1, SMARCB1, SMARCC1, SMARCC2, SMARCD1, SMARCE1, SMC1A, SMC1B, SMC2, SMC3, SMC4, SMCHD1, SMN1, SNAI1, SNAI2, SNAPC1, SNAPC2, SNAPC4, SNAPC5, SNIP1, SNRNP70, SOD1, SOX1, SOX10, SOX11, SOX13, SOX15, SOX17, SOX18, SOX2, SOX3, SOX4, SOX5, SOX6, SOX8, SOX9, SP1, SP110, SP140, SP140L, SP2, SP3, SP4, SP5, SP7, SPDEF, SPEN, SPI1, SPIN1, SRCAP, SREBF1, SREBF2, SRF, SRPK1, SRPK2, SRSF1, SRSF3, SRSF4, SRSF7, SRSF9, SS18, SS18L1, SSRP1, STAG1, STAG2, STAG3, STAT1, STAT2, STAT3, STAT4, STAT5A, STAT5B, STAT6, SUMO1, SUMO2, SUPT16H, SUPT20H, SUPT5H, SUPT6H, SUV39H1, SUZ12, SYNCRIP, TAF1, TAF15, TAF1C, TAF2, TAF3, TAF5L, TAF7, TAF9B, TAL1, TARDBP, TASOR, TASOR2, TBL1XR1, TBL1Y, TBP, TBPL1, TBX18, TBX2, TBX21, TBX3, TBX5, TBXT, TCEA2, TCEAL8, TCF12, TCF15, TCF19, TCF21, TCF25, TCF3, TCF4, TCF7, TCF7L1, TCF7L2, TCFL5, TDRD3, TEAD1, TEAD2, TEAD3, TEAD4, TEF, TERF1, TERF2, TERT, TET1, TET2, TET3, TEX10, TFAM, TFAP2A, TFAP2B, TFAP2C, TFAP4, TFCP2, TFCP2L1, TFDP1, TFDP2, TFE3, TFEB, TGIF2, TGIF2LX, THAP1, THAP11, THAP4, THAP8, THAP9, THRA, THRAP3, THRB, TIGD3, TIGD6, TLE3, TLX1, TLX3, TOE1, TOP1, TOP2A, TOP2B, TOX, TOX2, TOX4, TP53, TP53BP1, TP63, TP73, TRAFD1, TRIB3, TRIM22, TRIM24, TRIM25, TRIM28, TRMT13, TRPS1, TRRAP, TSC1, TSC22D2, TSC22D4, TSHZ1, TSHZ2, TUT4, TWIST1, U2AF1, U2AF2, UBE2I, UBE3A, UBP1, UBR5, UBTF, UPF1, USF1, USF2, USF3, USP22, USP7, VCP, VDR, VEZF1, VGLL1, VPS72, VRK1, VSX2, WAPL, WAS, WDHD1, WDR33, WDR5, WDR77, WDR82, WIZ, WRN, WRNIP1, WT1, WWTR1, XBP1, XPO1, XRCC1, XRCC4, XRCC5, XRCC6, XRN2, YAP1, YBX1, YEATS2, YEATS4, YTHDC1, YWHAZ, YY1, YY2, ZBED1, ZBED2, ZBED4, ZBED5, ZBTB1, ZBTB10, ZBTB11, ZBTB12, ZBTB14, ZBTB16, ZBTB17, ZBTB2, ZBTB20, ZBTB21, ZBTB24, ZBTB25, ZBTB26, ZBTB3, ZBTB33, ZBTB34, ZBTB37, ZBTB38, ZBTB39, ZBTB4, ZBTB40, ZBTB42, ZBTB43, ZBTB44, ZBTB46, ZBTB48, ZBTB49, ZBTB5, ZBTB7A, ZBTB7B, ZBTB8A, ZBTB9, ZC3H10, ZC3H11A, ZC3H4, ZC3H8, ZEB1, ZEB2, ZFC3H1, ZFHX2, ZFP1, ZFP14, ZFP2, ZFP3, ZFP30, ZFP36, ZFP36L2, ZFP37, ZFP41, ZFP62, ZFP64, ZFP69B, ZFP82, ZFP91, ZFX, ZFY, ZGPAT, ZHX1, ZHX2, ZHX3, ZIC2, ZIC5, ZIK1, ZKSCAN1, ZKSCAN5, ZKSCAN8, ZMAT3, ZMAT4, ZMAT5, ZMIZ1, ZMYM2, ZMYM3, ZMYND11, ZMYND8, ZNF10, ZNF101, ZNF112, ZNF114, ZNF12, ZNF121, ZNF124, ZNF133, ZNF134, ZNF138, ZNF140, ZNF142, ZNF143, ZNF146, ZNF148, ZNF157, ZNF165, ZNF169, ZNF17, ZNF174, ZNF175, ZNF18, ZNF180, ZNF184, ZNF189, ZNF195, ZNF197, ZNF2, ZNF20, ZNF202, ZNF205, ZNF207, ZNF211, ZNF212, ZNF215, ZNF217, ZNF219, ZNF221, ZNF224, ZNF225, ZNF23, ZNF230, ZNF232, ZNF234, ZNF239, ZNF24, ZNF248, ZNF25, ZNF250, ZNF251, ZNF253, ZNF256, ZNF257, ZNF26, ZNF260, ZNF263, ZNF264, ZNF274, ZNF276, ZNF277, ZNF280B, ZNF280D, ZNF281, ZNF282, ZNF296, ZNF3, ZNF30, ZNF300, ZNF302, ZNF311, ZNF316, ZNF317, ZNF318, ZNF324, ZNF326, ZNF329, ZNF331, ZNF333, ZNF334, ZNF335, ZNF337, ZNF33A, ZNF33B, ZNF34, ZNF341, ZNF343, ZNF346, ZNF350, ZNF354B, ZNF354C, ZNF362, ZNF366, ZNF367, ZNF382, ZNF383, ZNF384, ZNF391, ZNF394, ZNF395, ZNF397, ZNF398, ZNF407, ZNF41, ZNF410, ZNF414, ZNF416, ZNF423, ZNF426, ZNF430, ZNF431, ZNF432, ZNF436, ZNF438, ZNF44, ZNF441, ZNF444, ZNF445, ZNF446, ZNF449, ZNF451, ZNF460, ZNF462, ZNF473, ZNF48, ZNF483, ZNF484, ZNF485, ZNF486, ZNF488, ZNF490, ZNF493, ZNF501, ZNF503, ZNF507, ZNF510, ZNF511, ZNF512, ZNF512B, ZNF513, ZNF518A, ZNF518B, ZNF521, ZNF524, ZNF526, ZNF529, ZNF530, ZNF543, ZNF544, ZNF547, ZNF548, ZNF549, ZNF550, ZNF552, ZNF555, ZNF556, ZNF557, ZNF558, ZNF561, ZNF569, ZNF57, ZNF570, ZNF571, ZNF572, ZNF574, ZNF576, ZNF577, ZNF579, ZNF580, ZNF583, ZNF584, ZNF585B, ZNF589, ZNF592, ZNF597, ZNF598, ZNF600, ZNF605, ZNF607, ZNF608, ZNF609, ZNF610, ZNF614, ZNF615, ZNF616, ZNF619, ZNF621, ZNF622, ZNF623, ZNF624, ZNF629, ZNF639, ZNF644, ZNF646, ZNF652, ZNF654, ZNF658, ZNF660, ZNF664, ZNF668, ZNF674, ZNF678, ZNF680, ZNF687, ZNF691, ZNF692, ZNF697, ZNF7, ZNF70, ZNF703, ZNF707, ZNF709, ZNF71, ZNF710, ZNF711, ZNF713, ZNF717, ZNF737, ZNF740, ZNF747, ZNF750, ZNF75A, ZNF76, ZNF761, ZNF764, ZNF766, ZNF768, ZNF770, ZNF772, ZNF773, ZNF775, ZNF776, ZNF777, ZNF778, ZNF780A, ZNF782, ZNF784, ZNF785, ZNF786, ZNF79, ZNF791, ZNF792, ZNF8, ZNF800, ZNF816, ZNF83, ZNF830, ZNF837, ZNF839, ZNF84, ZNF843, ZNF850, ZNF865, ZNF883, ZNF891, ZNF92, ZNHIT1, ZSCAN12, ZSCAN16, ZSCAN18, ZSCAN20, ZSCAN21, ZSCAN22, ZSCAN23, ZSCAN26, ZSCAN29, ZSCAN30, ZSCAN31, ZSCAN32, ZSCAN4, ZSCAN5A, ZSCAN5B, ZSCAN5C, ZSCAN9, ZUP1, ZXDB, ZXDC, ZZZ3
Column: 12864_2026_13217_MOESM2_ESM.xlsx-Significant-Unnamed_2

Genes (269): AFF1, AFF4, AGO1, AHR, ARID1A, ARID1B, ARID2, ASCL1, ASPSCR1, ATF3, ATF4, BAP1, BATF, BATF3, BCL3, BCL6, BCOR, BDP1, BHLHE40, BMAL1, BMI1, BRCA1, BRD2, BRD3, BRD4, BRD7, BRD9, BRF1, CBFB, CBX3, CBX5, CBX7, CBX8, CDK8, CDK9, CDKN1B, CEBPA, CEBPB, CHD1, CHD6, CHD7, CHD8, CREB1, CREBBP, CRTC1, CSTF2, CTBP2, CTCF, CTCFL, CTNNB1, CTR9, DNMT3B, E2F1, E2F4, EBF1, EGR1, EHMT2, ELF1, ELF3, ELK1, ELL2, EP300, EPAS1, ESR1, ESR2, ETV1, ETV6, EWSR1, EZH2, FANCD2, FGFR1, FIP1L1, FLI1, FOS, FOSL1, FOSL2, FOXL2, FOXO3, GABPA, GATA2, GATA6, GLYR1, GRHL2, GTF2B, GTF2F1, GTF3C1, GTF3C2, HCFC1, HDAC1, HES2, HIF1A, HNF1A, HNF1B, HNF4A, HNRNPK, HOXB13, HSF1, HSF2, INO80, INTS10, INTS11, INTS13, INTS3, IRF1, IRF2BP2, IRF3, IRF4, IRF5, IRF9, JARID2, JMJD6, JUN, JUND, KAT2B, KDM1A, KDM2B, KDM5B, KDM6A, KDM6B, KLF5, KMT2A, KMT2B, KMT2C, KMT2D, LDB1, LEO1, LMNB1, LYL1, MAFB, MAU2, MAX, MAZ, MBD2, MECOM, MED1, MED26, MEF2C, MEN1, MITF, MLLT3, MLXIP, MTF2, MYB, MYC, MYCN, MYOD1, NCAPG, NCOR2, NELFCD, NELFE, NEUROD1, NFE2L2, NFKB1, NFKB2, NFYA, NFYB, NIPBL, NPM1, NR1H2, NR2C2, NR2F2, NR3C1, NRF1, NUP98, NUTM1, ONECUT2, PADI2, PAF1, PAX5, PBRM1, PBX1, PCGF2, PGR, PHF8, PHIP, PIAS1, PML, POLR2C, POU2F1, POU2F2, POU5F1, PPARG, PPP2R1A, PRKCQ, PRRX1, RAC1, RAD21, RBBP5, RBFOX2, RBM15, RBM39, RBPJ, RCOR1, RELA, REST, RNF2, RUNX1, RUNX1T1, RUNX2, RUVBL2, RXRA, RYBP, SCML2, SETD1A, SETDB1, SFPQ, SMAD2, SMAD3, SMAD4, SMARCB1, SMARCC1, SMC1A, SNAI2, SPI1, SS18, SSRP1, STAG1, STAG2, STAT1, STAT2, STAT3, STAT5A, STAT5B, SUMO2, SUPT5H, SUPT6H, SUZ12, TAF1, TAF15, TAL1, TBP, TCF3, TCF7, TCF7L2, TEAD4, TET2, TFAP2A, TFAP2C, TFAP4, TFEB, THAP11, TLE3, TOP1, TOP2A, TOP2B, TP53, TP53BP1, TP63, TRIM28, TRPS1, TWIST1, UBE3A, USF1, USF2, VDR, WDR5, WT1, WWTR1, XBP1, XPO1, XRN2, YAP1, YY1, ZBTB7A, ZFX, ZMYND8, ZNF143, ZNF274, ZNF366
Column: 12864_2026_13217_MOESM4_ESM.xlsx-input_list-SM_04_Full_gene_ontology_overrepresentation_analysis_across_all_annotation_categories_for_G4-enriched_and_G4-depleted_protein_sets

Genes (8): CEBPD, CTBP1, FOXK2, GATA4, HMGA1, MNT, NR2F1, ZNF24
Column: 12864_2026_13217_MOESM4_ESM.xlsx-input_list-Unnamed_1

Paper: PMC13737716
